Paper: PMC12335816 (part 8 of 13)
Source: Rummagene, which extracts columns of genes from supplementary tables. Genes are given as human symbols even where the study used another organism, and not in the table's order.

Column: NIHMS2099510-supplement-3.xlsx-DLAM_gene_sets-Unnamed_100
Genes (102): KYNU, EREG, CYP1B1, CXCL1, CCL4L2, S100A6, SOD2, JUNB, S100A9, EMP3, BCL2A1, CORO1A, DUSP2, CITED2, TNFAIP3, S100A12, AQP9, SRGN, SELL, NRG1, NAMPT, PMAIP1, ADM, CD52, IER2, GLIPR2, NFKBIA, SERPINB2, FPR2, APOBEC3A, MNDA, S100A8, CD36, WARS1, PLA2G7, PKM, JAML, TNFAIP6, CSTA, TIMP1, CXCL2, CXCL3, PLAUR, AP1S2, CD1D, CXCL8, CD300E, FGR, SH3BGRL3, FLNA, COTL1, PTX3, FOS, FCAR, CDA, VCAN, ACTB, MCEMP1, IL1B, TREM1, LIMD2, CFP, PPP1R15A, BTG1, AREG, G0S2, FCN1, RGS2, LTA4H, HCAR3, SLC2A3, PLIN2, IER3, IFI30, NFKBIZ, ZC3H12A, S100A4, CLEC12A, CCL3, FBP1, SAT1, TYMP, TNFSF13B, SERPINA1, THBS1, S100A11, CCL4, CPVL, CD48, CLEC4E, LYZ, C1orf162, LILRA1, CD55, FTH1, PTGS2, ICAM3, GK, UPP1, PHACTR1, LILRA5, SLC11A1

Column: NIHMS2099510-supplement-3.xlsx-DLAM_gene_sets-Unnamed_101
Genes (57): GTF2IRD2, CCNA2, PRMT2IP, WDR55, CENPU, CKS1B, PLK1, WDFY4, MYO1G, CD7, UBE2C, BPNT1, PCLAF, GMNN, ZC3HAV1, TUBB4B, ID3, CLSPN, CENPM, STMN1, HMGN2, ITM2A, CDK1, TYMS, CLEC11A, H2AZ1, ID1, NKG7, GZMK, ADM, HMGB2, MMP14, RRM2, PCNA, GYPC, MCM5, MCM7, NUSAP1, CDT1, UBE2T, TUBB, CLPTM1L, GADD45B, PKM, GSTM3, MDM2, TOP2A, IRF7, KIT, ENO1, GTSE1, TUBA1B, DDB2, TK1, PRC1, TNFRSF18, GAPDH

Column: NIHMS2099510-supplement-3.xlsx-DLAM_gene_sets-Unnamed_102
Genes (59): FYB1, FKBP1A, S100A4, FGR, VCAN, S100A9, HLA-B, NCF2, NAMPT, LYZ, MEGF9, PABPC1, VSIR, PRAM1, IL1B, DDR2, CD48, CYBB, SRGN, COTL1, RIPOR2, SH3BGRL3, SERPINA1, MYO1F, WARS1, HLA-C, AIF1, LST1, NFAM1, CFP, S100A12, FPR1, CD300E, CD37, TYMP, G0S2, ICAM3, TNFRSF1B, SECTM1, OAZ1, GRK2, JUNB, MYO1G, CCDC69, NBEAL2, CD52, BCL2A1, CTSS, TIMP1, MNDA, S100A8, CSTA, SLC11A1, PTPRC, STXBP2, CLEC12A, PRKCB, CSF3R, FCN1

Column: NIHMS2099510-supplement-3.xlsx-DLAM_gene_sets-Unnamed_103
Genes (100): RGL1, CCL3, LAIR1, GPR34, MS4A6A, FOLR2, CD74, GGTA1, SPRED1, FRMD4A, CD14, HLA-DMB, ADAM28, LGMN, C1QB, RNASE1, C2, SLCO2B1, SDC3, NCF4, RB1, USP53, A2M, MERTK, F13A1, RGS1, ZFP36L1, CSF1R, ITM2B, LPAR6, MARCKS, JUN, CREG1, BTG2, SERPING1, FUCA1, DAB2, HLA-DQA1, AP2A2, CCDC170, NELL1, MS4A4A, SGK1, EGR1, HLA-DRA, PLTP, CTSC, FOS, SLC40A1, CREBL2, HMOX1, ITSN1, SIGLEC1, FAM20A, TLR7, MAFB, KLF6, NPC2, FCGR3A, ADAP2, CD163, IGF1, TMEM176A, KCTD12, HLA-DRB1, CTSB, C1QA, MKNK1, VSIG4, HLA-DPB1, AKR1B1, MAF, GLIPR1L2, CXCL12, MGAT4A, PDK4, PDGFB, MSR1, GNAO1, HLA-DMA, KCNMA1, FCGRT, GAS6, IER3, IGSF21, CPM, HLA-DPA1, AP1B1, FCGR2A, GPR155, C3AR1, ME1, OLFML2B, CD93, TMEM176B, ZFHX3, CMKLR1, HLA-DOA, C1QC, STAB1

Column: NIHMS2099510-supplement-3.xlsx-DLAM_gene_sets-Unnamed_104
Genes (95): HLA-DOA, HLA-DRA, EIF3L, RACK1, FCER1A, CLEC10A, HLA-DMA, ELOVL5, STK17B, KLF5, ADAM8, SLAMF7, CBX6, HLA-DQA1, GPR183, NIBAN1, HLA-DQB2, CD1E, CAT, HLA-DRB1, SATB1, TPT1, CTSH, GDI2, NAP1L1, RAB7A, LGALS2, EEF1B2, SLC25A5, GSTP1, EIF3F, LYZ, ACTG1, CD74, CD1D, HNRNPA1, DOCK2, CHCHD7, SPINT2, FCGR2B, HLA-DMB, EEF1G, GOLGA8S, FAU, IL1R2, JAML, TBC1D9, COTL1, PLD4, PON2, TAP1, CX3CR1, PAK1, TUBA1A, RCC2, PABPC1, AXL, HLA-DPA1, FGL2, COMMD6, BASP1, UVRAG, CD1C, CPVL, CST3, TSPAN33, CLIC2, HINT1, GNAO1, HLA-DQA2, PPA1, HLA-DPB1, SUB1, EDEM1, TMSB10, TAMALIN, SEPTIN6, USB1, CDK2AP1, SLC38A1, TMSB4X, NR4A3, MS4A6A, NOP53, NDRG2, SARAF, EEF1A1, OSTC, PPP1CB, HSPA8, NUP210, SESN3, SEC61B, LIMD2, DENND1B

Column: NIHMS2099510-supplement-3.xlsx-DLAM_gene_sets-Unnamed_105
Genes (49): HSPB1, ETS1, GZMA, PTK2B, GZMK, PTMA, TARP, PPIA, CD3E, VAMP2, FCMR, CALD1, MGP, EIF4B, CFL1, APEX2, TRMT112, PLSCR4, SPOCK2, GPS2, IGFBP5, PTPRCAP, IL33R, CFH, PFN1, IGFBP4, MICAL2, PLAT, CD3D, CSRP1, TSPYL2, PKM, IFITM1, PDLIM1, IL32, C11orf96, ZNF275, SH3BGRL3, MYH9, SELL, JUND, IGFBP7, IL2RG, LCK, IFITM2, MS4A1, EIF4G2, GNLY, PNPLA2

Column: NIHMS2099510-supplement-3.xlsx-DLAM_gene_sets-Unnamed_106
Genes (143): SLC38A6, LMNA, GALM, TREM2, GLA, MMP19, SCD, PLD3, SLC18A1, ABCA1, BCAT1, NPC2, SLC16A3, FLNB, CD276, CSTB, FAM20C, MGLL, MAPK13, GGA1, NIBAN2, NME1, PLIN2, PLEC, RALA, PHLDA1, FAM107B, TUBB2A, NR1H3, DSTN, EMP1, PLOD1, SLC39A8, S100A11, CD68, ACP5, PPP1R14B, LHFPL2, NCEH1, SOX4, PLAU, ACTN1, S100A6, ADAM9, TUBB6, ACP2, TAGLN2, ALCAM, HSPB1, RGS1, NTAN1, LILRB4, PLTP, ANXA2, MYOF, GNAS, MITF, LAPTM5, PKM, FLNA, SPP1, VIM, PI4K2A, CD9, APOC1, FABP5, APOE, TUBA1C, CTSL, CD63, PRDX1, CTSZ, ATP6V1F, SDC2, HSD3B7, HTRA1, GPNMB, ANPEP, CD109, ABCG1, CCR1, MYO1E, MMP9, IL4I1, PTMS, CAPG, LGALS3, ARHGEF10L, CTSD, ANXA4, COL6A2, SLC43A3, ZNF395, FBP1, RGCC, CD151, CD44, TPM4, ALDOA, SLC1A3, TXN, LDHA, ITGB5, SPARC, ANXA5, MPP1, CYP27A1, EMP3, GSTO1, TOMM5, COL6A1, CD82, TNS1, ARL6IP1, GSN, CRIP1, PAPSS1, SLC75A1, RNASE1, TNS3, CCDC88A, AGAP3, VDAC1, LGALS1, HSPD1, PDXK, YWHAG, GPI, CARD19, CTSB, CALM1, S100A10, FTL, TGFBR1, MARCO, ENG, MATK, ATP6AP2, FN1, NELL1, CORO1C, RAB13, ENO1

Column: NIHMS2099510-supplement-3.xlsx-AD_risk_genes-Unnamed_8
Genes (5): PRDM7, IL34, TSPOAP1, HS3ST5, CLNK

Column: NIHMS2099510-supplement-4.xlsx-Cluster_marker_genes-Expression_of_top_marker_genes_per_cluster_log2FC_0_6_pct_1_0_7_padj_0_05
Genes (1762): TYMS, MRM2, XPO1, THAP12, MIS18BP1, MTHFD1, KIAA0232, SLAMF8, BCL2, PA2G4, C21orf58, YJU2B, ZNF678, ATAD2, INTS6, RASA1, BTAF1, TBC1D15, H2AC20, MT-CO1, RUSC2, STK10, RABGAP1L, WDR26, TRERF1, AEBP2, NUP50, MBD5, MROH1, SLC9A1, NIBAN1, NUSAP1, ERCC6L2, LBR, AP2A1, EPC2, SNAPC5, PRDM1, GATAD2B, LRRC8C, PPARG, RAI14, CNTRL, MKLN1, C5orf15, GOLT1B, OGT, SLC66A2, GID8, CD53, CENATAC, SLC1A3, SSBP2, CCZ1B, VKORC1L1, RFXANK, S100PBP, APOE, ETV6, TRAPPC8, CHCHD10, TARS2, ABCB10, CTSC, KIAA1328, TIAM2, RAPGEF1, NUP133, CDCA2, PGP, IQGAP3, GSK3B, RIMS3, MTMR2, IFI6, GRIK2, XRRA1, NUP160, AGPAT1, SHMT2, BMAL1, ASXL1, CENPX, NETO2, MELK, SBF2, POLR2I, PIBF1, FEN1, TMEM181, PYM1, WDR76, HIBCH, GPRIN3, TEX10, COL6A1, THADA, SOS1, SLC25A12, RRM2, HNRNPA3, ARHGAP26, CPEB2, CCNH, HECTD4, NOL11, WDFY3, PIKFYVE, RABGAP1, NF1, COX6B1, FOXJ3, DMXL2, UQCRQ, BLVRB, CCSAP, TACC3, PBK, PSMG3, PAGR1, NFATC3, CAMK2D, PARP1, TAPT1, HERC4, SH3PXD2A, GGA1, FAM162A, HOPX, SIMC1, PCLAF, STRBP, STMN1, CDK1, IMP4, NME4, CNR1, TRHDE, ITPR2, SMYD3, RFC4, AVL9, FBXL20, MED13, ADGRL2, VCF1, FUT8, SNX29, ESCO2, SOS2, TEX2, HNRNPA0, MTSS1, GDAP2, STIL, CHST11, TTC39B, FOXN3, AFG2A, CRLF3, NBAS, ITFG1, FASN, GSTCD, CAND1, GLIS3, FAR2, KDM2A, HDAC8, NVL, SLC9A7, TMEM161B, MSI2, IVNS1ABP, ANKRD17, PTPN14, FTH1, TENT2, ATOX1, HACD3, GMEB1, ATP5F1E, SRPK2, CCDC14, ARHGAP32, ARMC1, TPRKB, S100A9, SYTL3, RBM10, MITF, TNKS, SPPL3, OXLD1, PTEN, UCHL5, DPF3, BLZF1, CDC37L1, TUBB, SIK2, GORASP2, VPS45, UQCC1, FANCI, ZFYVE28, CDK4, NAA25, HAUS6, FMNL1, ARHGAP15, CCDC91, GMFB, INTS7, HNRNPR, SNX14, EZH2, INPPL1, FANCD2, BMPR2, MYO5A, NLGN4Y, STX16, USP34, SMARCA2, RBM26, CHMP2B, NSMAF, SCCPDH, BRIP1, PDCD11, MRPL38, ORC6, BOLA2, CHAF1A, NUP107, UGGT2, ALG3, SLC60A2, NDC1, POLE2, RABGEF1, DOP1A, RICTOR, RGS1, CACYBP, PIK3R5, MTHFD2L, FANCA, UBAC2, MSH5, PRR11, SRSF6, TRIM59, MSMO1, CALN1, UEVLD, PINLYP, CELF2, UQCR10, GCNT1, PIK3CB, ABCA1, SPATS2L, MAP3K20, UBE2H, AUH, FGD4, CHEK1, RAB7B, KIAA2013, EBP, TXNDC11, SLC1A5, ARL15, KIF18B, STAU2, TMEM245, TUSC2, TSLIG3A, SAMD4A, SAE1, EEPD1, MCM7, HNRNPAB, NRF1, TUBB4B, POLA1, FNDC3A, SUGP2, LCOR, BOP1, PI4KA, PRC1, UMPS, TTLL3, PPP1R15A, ABHD8, N4BP2L2, GEN1, MCPH1, MYO9B, TIMM17B, H2AX, TMEM138, SLC7A1, CTSB, ITM2C, SMIM8, ADGRL3, POLDIP2, PARM1, IGF2BP2, DNAJC1, ABCC6, RPA2, POLR2H, CHKB, TG, KANSL1L, SMURF1, PPP1R12B, CDK5RAP3, SF3B3, TFAM, ACACA, CHCHD5, FOXP1, NOM1, UBR2, ADAM10, CLOCK, MYO19, TOR1A, USP39, SIPA1L3, RPS21, SPDL1, FTL, RAD51C, GPBP1L1, ZNF84, TUBA1C, PTK2, CDK14, RNF149, TSN, HMGXB4, CPQ, BABAM2, DUSP7, SCMH1, ADGRE2, COA8, SNTB1, TNNI3K, SHPRH, NRGN, CEPT1, QSOX1, UBE2E2, TCIRG1, SLC38A6, ZNF292, TRAK1, BICD1, RYBP, CYP51A1, PIK3CG, DHFR, CLEC16A, NUCKS1, FTO, ARHGAP10, NUCB2, AOPEP, GPAT4, FOXO3, ADCY8, PLEKHA2, USP1, SLBP, NAP1L4, ADSL, NDUFAF6, ATOSA, ZDHHC12, TTK, NCAPH, ARID5B, KIF4A, TCERG1, WDHD1, CDKN1A, POP4, MRPL41, KPNA2, SUPT3H, CKAP5, INVS, NUDT21, PUS10, PSMG2, IFT81, SDCCAG8, MYO1E, PCCA, FADS1, ZNF91, SNRNP25, NUDT1, UBR3, RASGRP3, KIF14, NUP58, CD74, DGKH, RBPJ, STAG1, ILF3, TOPORS, ABCC3, SLC16A7, ZNF83, CDKN3, SMC6, ZNF593, TIMM10B, TMEM51, GSTO1, RFWD3, SEPTIN11, CCDC124, SRSF10, RUBCNL, NCOA3, RFC3, TFB2M, KMT5B, NSD2, TUT7, SPTY2D1, CACNA1A, HNRNPF, SLC12A6, NELFCD, RUNX2, TMEM106B, FPGS, FER, DTL, TPST1, NREP, SLC35A3, RYK, FHIT, SENP6, EMC3, DNAJC9, CERT1, PPIH, PPP3CA, JAK2, HUS1, EVI5, UHRF2, WDR70, MAP4K3, CNOT8, PDSS2, PEX14, PTPRJ, ARMC2, ADAM9, ZNF780B, ANKIB1, BASP1, NTMT1, CEP57, SP100, ATXN7L1, SNX13, CBX5, TRPS1, SLC36A1, EZR, PEAK1, RAB28, TAF9, CRTC3, TMEM160, TSC22D2, MTR, ERBIN, VPS13D, KIF15, AP1B1, IDH2, ZNF251, INPP4A, TANC2, ALCAM, KCNK13, CTDSPL2, GPC5, CMC2, MAGI3, GNB4, ZNF609, SEC61G, CCNY, ELOB, LGALS3, ARHGAP25, HIGD1A, ITGB3BP, SPN, CHD9, SIK3, NABP1, TUBGCP3, ATG7, FN1, EIF2AK2, TSC22D1, GNA12, SLC4A8, PTTG1, PLXNC1, STARD13, KANSL1, CLSPN, AMPD3, HDAC4, SASS6, RPS6KC1, CDKN2C, MRPS22, MRPS6, A2M, SLC2A9, MTHFD1L, ATAD5, GLMN, PLP2, PCNT, PPARD, BLTP1, MSH2, DOCK10, FAM168A, C1orf21, TCAIM, RNF168, GNA13, ATP5PD, IFI30, CENPE, AGO3, TFCP2, MEF2A, SEC24B, POU2F1, FUBP1, WDFY4, STYX, H1-3, MT-ND6, HAVCR2, KNTC1, TBCK, NCBP1, NOSIP, PACS1, IQCB1, ST3GAL6, ASPH, ASAP1, TMEM164, LYPLAL1, PTPRG, CHRM3, TLR2, ODC1, PHF21A, RBBP4, PIAS2, RERE, ATG4B, MAST2, ANKS1A, CEP152, NOP58, SYK, HMGN1, USP32, MAN1A1, LPP, NOP10, PMF1, BIRC5, TMSB10, ZFP69B, IPO9, ARFGEF2, CKS2, CPEB4, TANK, LRP8, DNAAF9, POLR2D, UBAP1, TOMM5, NMNAT1, TPK1, NR3C1, FAM13B, POLD3, COMMD4, USP24, AURKA, SOX4, APOC1, NUP205, SCAF8, ELK4, PPP1R15B, VAV3, DISC1, PLAUR, TRIM28, CBLB, TRAPPC9, H2AZ1, HEATR5B, FABP5, TENT5A, COA5, TMEM131, RFC1, FNDC3B, AARS1, JKAMP, DISP1, HM13, MTERF4, NECAP2, ASH2L, AGPAT5, YEATS2, UST, NFYC, BLM, ARHGEF7, APPBP2, SCLT1, MMS22L, NCOA2, DNAJC19, BAZ2B, GTSE1, PSIP1, MAF, RCBTB2, HAT1, GAS2L3, WWOX, PRKDC, FUS, ICE2, EXOSC8, MRPL52, CEP85L, ATL3, SKIC8, CEP128, ANPEP, ITGAX, CNOT10, RBM47, ARPC5L, HGS, CSE1L, CLASP1, MED21, NUMB, DDX60L, BRCA2, ABL1, PRKN, ESCO1, IMMP2L, COMMD10, SLC39A11, DESI2, ADK, RASAL2, ANKRD44, DPYSL2, MDM2, RBM6, ITGB7, CCNL1, GNG7, PAK1, PCLO, ZBTB20, UBA5, HMGN2, ELMO1, LAGE3, ZNF480, CAPN1, FCHO2, ZEB1, TRAPPC1, ATP5MK, ASH1L, CSGALNACT2, KIF2A, MFN2, CITED4, MMP9, SRRM1, NLRC5, PARP8, XKR6, BCL2L1, CINP, DOCK4, WDPCP, ZCCHC7, SLC5A3, SEC24D, CBX3, PHTF2, SLC25A32, PDE4D, ZEB2, ASF1B, NCOA7, FBXO5, NCAPD3, RESF1, CEP295, EXOC4, CENPW, TOPBP1, LIN54, MALT1, PEDS1, PIK3R1, ARSB, HPRT1, RFX3, TCP1, SLC22A15, PCNX1, MAP3K11, GALK2, STXBP5, UMAD1, TPX2, MANBA, NOTCH1, LDAH, RPL12, RSPH3, ACVR1, CAMKMT, UTP3, NUCLEOLIN, UTP14A, ZHX3, MT-ATP8, NCAPG, BUB1, RECQL, NCOA1, CCNA2, CPD, SLC4A7, TMX1, PI4K2B, SRPK1, IL4I1, RMI1, ATAD2B, SMC2, LRBA, TIMM9, FMNL2, ALOX5AP, ZMYM2, CRIP1, BACH1, SUSD6, CHFR, EMB, COQ8A, ARK2N, CDCA8, SSH1, GCLC, STK38L, AHCYL2, ADCY9, CSF1R, RWDD1, RIDA, RPS13, ARHGAP11A, AP4E1, DMXL1, TMEM117, HMOX1, DIAPH1, GPATCH2, EIF2S2, PMPCB, CDK13, BUB3, SNX19, DNAH14, CCDC18, CENPK, CDK11B, SPRED1, GLE1, CSTA, SMC3, ROBO1, FDX1, ZFYVE16, MND1, LY96, RALGAPA1, RFX8, TK1, DTNA, CD36, CGAS, FNIP1, QDPR, MKI67, RUNX1, CSTB, PRKACA, BICRAL, PPP6R3, KIF11, NKTR, MAP3K5, IPCEF1, SRSF2, PSPC1, HRAS, TTF2, HIVEP3, TOP2A, EIF4EBP1, CEP43, CEP164, NHSL1, LDLRAD4, LSM5, PTPN12, HTATSF1, CYP1B1, XRCC5, TMEM63A, PKP4, JMJD1C, CEBPB, DNM3, AKT1, CHIC2, TEAD1, ATP5MJ, RNASEH2B, FBXO22, CD99L2, SRP14, CCND3, ANKMY1, KIF1B, ZC3H12C, XPR1, FRMD4A, CCND1, TTC14, PHF19, ARID2, SAV1, TBC1D8, FAM110B, AHI1, USP53, LAPTM4A, TIMP1, SUMF1, ZNF684, MAPKAPK3, FBXL17, TET2, ADAMDEC1, ATXN1, ATG10, PARPBP, MEF2C, KHSRP, HMGCR, LRCH1, RBBP7, SRRT, ZNHIT6, DENND1B, CNOT11, EYA3, MBD3, POLQ, DIAPH3, TMEM184C, NABP2, OTUD7B, RAPGEF2, CCDC30, RPS6KA2, HDHD5, JARID2, GLUL, LINGO1, DENND4C, RANBP1, RREB1, KNL1, RPLP2, RALGAPB, SP110, ARHGAP11B, DCP2, ARHGAP12, GAB2, POLD2, MFSD12, DPH3, KIF22, KIAA1143, SGO1, NFIC, PBX3, IER3IP1, SERTAD2, RBM17, TNIP1, CCNT2, TPCN1, PSMC3, BRAF, PPP3CC, COG5, NDUFB2, BCKDHA, PISD, SPIDR, ITSN1, RRM1, NDUFA6, ERCC8, UNC50, TGFBI, GALNT1, PLIN2, ZBTB1, AKT3, FLI1, SLCO2B1, SPP1, OXR1, LACC1, XRCC6, LETMD1, KYAT3, BTG3, GPANK1, ETNK1, ERG28, PRPS2, SRSF3, ZWINT, ANKRD12, EXO5, ILF2, CDC20, USP37, CNOT2, ATP5ME, RFTN1, CPM, NRP1, MTCL2, ROMO1, GIT1, ZDHHC14, QTGAL, DYRK1A, FRY, RGCC, MEIKIN, GLS, MAPK14, BIRC6, BRCA1, TXNDC9, RPL39L, NEK10, MLLT10, HNRNPLL, PSMB9, MZT1, TAB2, AHRR, WDR37, GOLGA4, ZFTRAF1, ZSWIM6, MTG2, PRPF4, FBXO11, RAD51B, BAZ1B, MINDY2, RAB29, TM7SF3, DENND1A, AFF1, ZNF385D, MTX2, MCM4, TRIAP1, NFAT5, SCAPER, UCP2, PPFIBP1, NCOA4, TMEM158, SLC23A2, KCNK6, EMC6, SETDB2, RELCH, PTRH2, UPF3B, DDX46, LSM2, A1BG, PTBP2, TOR3A, ARIH1, RFX7, TNIK, TFE3, DUT, SNRPB, MCM5, PHKB, BRWD1, RPL35A, SETBP1, TMSB4X, BRD7, ARMH3, NASP, PDGFC, DNM1, KMT2E, WDFY2, MCM3, TPRG1, GPN3, DHDDS, CARHSP1, ATP8B4, RAB9A, CREG1, SPG11, ZNF804A, OGFOD1, PCNX4, U2AF2, PDE3B, PLXDC2, TPR, CDK19, RBMX, AGAP1, RBL1, KCNQ3, OXSR1, ECH1, ME1, IRF3, SRGAP2, VPS26B, HS2ST1, MICAL2, TBC1D14, CASP8AP2, SH3RF1, SLC71A2, ATP6V0A1, EXO1, PAXBP1, SPC25, KIF2C, KLHL20, TEX9, MTUS1, DPYD, OSBPL3, PTGES3, AKIRIN2, ISOC2, PIAS1, NDUFA3, CNN2, MYBL2, NUP62, CYSLTR1, BICD2, UBA2, OSBPL1A, GNAQ, CDK17, MSR1, ZFC3H1, NICOL1, DKC1, STRN3, PPM1H, C2CD5, ARHGAP31, PMAIP1, PTMA, LRRC69, PRKCA, CTCF, MRPL36, KIFC1, QKI, SMCHD1, CUX1, RSRP1, FBXW7, OPHN1, PICALM, KDM4C, CEP57L1, GMIP, CD59, SUPT16H, QTMAN, ARL2, DAXX, RHBDD1, NUP54, COA1, EHBP1L1, CCDC167, ALYREF, UTY, CERS6, ARL4C, NCF2, MGAT5, VRK1, LIN9, CTSD, LAMTOR3, RPS12, SRGAP1, AHCTF1, CKS1B, MIEN1, ENOSF1, CYTH1, RASSF3, EIF4A3, TFEB, RAN, CEP192, NNT, HDHD2, ARL6IP1, ST3GAL5, TAF15, ATP6V1H, TTC28, MAZ, SLC2A4RG, DPH6, ALPK1, DGCR6L, SETD7, ZNF124, WSB1, ZNF438, BMP2K, FOXP2, POLE3, SCFD2, TBC1D5, BOLA3, GSAP, ATR, DTYMK, RPS28, GGCT, GANC, MORC2, MICU1, HELLS, RNF13, SLC16A1, REV1, G2E3, FBXW2, SF3A3, CCDC90B, CDKAL1, LSM3, CTSL, XYLT1, GUCD1, DDIT4L, FAN1, YARS2, VIM, RAB8A, GGPS1, REEP3, ZCCHC14, AFG1L, ATP9B, PIP4K2A, DYM, DDX39A, CDK2AP1, SMURF2, CHD2, MCM9, UBL5, BMS1, UBE2T, PTPRK, MYO1F, TMEM70, SH3BGRL3, SLFN5, HP1BP3, PPM1L, GET3, GCN1, CENPF, DCAF6, NT5E, ARV1, FAM111A, BRD10, MPHOSPH9, UTRN, ADAM17, DMTF1, NDC80, ZNF410, R3HDM2, SC5D, MRPL37, ST6GAL1, MAML3, RTN3, ZFHX3, ARHGEF12, ITPRIPL2, BTG1, UBE2W, RAB27A, HAPSTR1, AGO4, CHD7, CDYL, TRAF3, ZNF280D, ABR, RPL36A, IFT25, SHOX2, USP25, SLMAP, SENP5, SPRED2, MGST1, RNF169, FABP4, FYB1, GPATCH2L, MON2, RNPC3, MIA2, WDR5, S100A11, CTPS1, WWP1, SMC5, ARHGAP22, WDR20, UCK2, TYMP, PSD3, BET1, PTBP1, SOCS4, FRMD4B, UBR5, MS4A7, SLC67A1, SFMBT2, SLC2A13, HNRNPUL1, CCL5, CC2D1B, MAD2L1, IFNGR2, CENPU, UBAP2, FBXO42, AP1S2, TRABD, TMCC1, CEP78, PAN3, AKAP10, ST3GAL1, NOP56, SNRPE, SNRPA1, KMT5A, SNRPD1, KMT2C, ACYP2, SLC8A1, TTC13, SATB2, DST, SMC1A, HSD17B11, ARID1B, ANTXR2, TUBA1B, RNPEPL1, DCAF5, CHSY1, WBP2, SRSF1, PDGFA, SLC35H1, FCER1G, ZNF117, ZNF654, PCBD1, ZFAND3, BTBD9, CENPQ, TMTC1, SLC35B1, EXOC6B, SEH1L, CDK8, ST3GAL3, CENPC, LRCH3, RPTOR, POLR3K, CNTLN, ZNF516, UBE2S, ATP2C1, SNRNP40, AGPAT4, ERGIC2, PIK3C3, TRMT11, SNX24, GSS, HAUS1, MAN1C1, ASB3, SLC39A10, ANKRD28, CIT, PCSK6, LSM4, NLK, SKA2, ARL16, SRSF7, EVL, VPS13B, PPP4R1, PIK3CA, RNF111, ATF7IP2, KLHL42, NUP98, ARFIP1, SZT2, NUP155, PCMTD1, PRAG1, NUF2, HNRNPH1, FAM120B, CSTPP1, CHD1, UQCC2, ZFP69, TNS3, TMED8, SSRP1, SPIRE1, ARHGAP6, KLHL2, MZT2B, ZNF787, CASC3, TMPO, CYB5R4, TLE4, COX17, LEPR, RBBP5, DBF4, SMIM12, LCORL, TDRD3, SGO2, NOTCH2, FASTKD1, GBE1, ZDHHC21, IKBIP, CBFB, LSM10, PLAGL1, TXNIP, LACTB, BCAS3, CACNB4, TBC1D22A, DAAM1, H2AZ2, SUZ12, SFPQ, MRTFB, NCAPG2, PPP5C, TMEM65, ATAD1, CD52, LRRC8D, CFLAR, LMNB1, GYG1, CBR4, COPG1, SND1, ELL2, YWHAH, MYO9A, ATP11A, MED13L, CHKA, RCAN1, MAML2, ZFPM2, H4C3, ASPM, TIMM8B, CIAPIN1, SLC9A9, MAP2K5, TIA1, MRPL50, PDS5B, SGK3, CD81, ERC1, ACAA1, STX7, FOCAD, TPGS2, JPT1, RTTN, SESN1, MAEA, FAF1, LRP12, PPM1G, CHSY3, VTI1A, SLC20A1, RPA3, C1orf35, MRE11, DOCK5, RNF130, ADAM28, METRNL, TTC17, AK1, TBXAS1, HADH, KCTD12, SLC52A2, PSMD6, KPNB1, ATP11B, TTLL5, RAB3GAP1, ARMCX4, PRPF31, GINS1, TFDP1, FGGY, BRI3BP, ANP32E, SCLY, MTHFD2, POLR2L, ANKRD10, UBTF, RPS26, ZMYND8, RPL36, MBTD1, HMBOX1, TCF4, HDAC9, FRS2, MOB3A, PDE7A, HMMR, WDR7, WDR46, COL23A1, CMSS1, RCC2, EIF4G3, BRWD3, NCK2, CPSF7, HLCS, CBX1, VDAC3, COP1, VWA8, RIF1, PTK2B, CBFA2T2, HNRNPA1, DIS3L2, COQ4, SNRPD2, GOLGA5, NAMPT, PAICS, MAP1S, TUBB6, UQCR11, TRIT1, POLR1A, MYO6, ANKRD13C, DHX15, ITCH, NOAZFP, MCUR1, TTC7A, GMPS, NUP210, EPB41L2, SMC4, RPL22, C6orf120, TFEC, MTMR9, PDE8A, DEMA1, PGRMC1, GNPDA1, ARB2A, RC3H1, HCFC1, HMGB1, IRAK3, SHCBP1, ZNF562, TCF12, FAM3C, RALY, LARP1B, VEGFB, TET3, FMNL3, SIPA1L1, SDK1, ZNF254, ZNF521, ORC3, DEK, FARS2, CLASP2, SYNJ2, ATP5MF, RIC1, SETX, CKAP2, UVRAG, MFAP1, PNO1, TRA2A, TOGARAM1, FEM1B, NCOR2, SLC11A1, PAXX, BARD1, TAP2, ACVR2A, HMGCL, TBC1D22B, LINC02798, MARK4, CEP170, ABHD18, CIP2A, VPS53, ARHGEF1, ACTL6A, PHC3, MIF, NOC2L, TIMM10, GPHN, KIF20B, WDR27, MRPL22, ALG13, ZC3H18, SIVA1, FNIP2, HNRNPD, ITGAM, NIBAN2, TPM2, SPIN1, ANLN, PRIM2, RPS8, B3GALNT2, SLC11A2, HMGB2, FBL, MERTK, RPL3, VPS8, HERC1, NSMCE2, GAMT, DNMT1, TRPM7, ABHD3, DEF8, ANP32B, ZBTB46, FCHSD2, MARK3, KDM5B, LPAR6, NDUFAF4, VPS54, CISD3, CENPP, ERV3-1, MAFB, NIN, NFATC2IP, ZNF710, PIP5K1C, KYNU, MTLN, MOB1B, NBPF12, NCOA6, SLA, ENAH, TMEM135, ZNF407, TNRC6A, TULP4, EXOSC4, PRR16, MAK16, C1orf122, WRN, MYSM1, MEIS2, LRMDA, VAC14, CADM1, ZNF93, POLR1F, MBNL1, RNF217, HNRNPA2B1, RB1, RCC1L, SOX5, TRIM2, RECK, IPO7, BUB1B, GLCCI1, ZNRF2, SORT1, EPC1, MARCKSL1, DHX9, CNIH3, FLAD1, RPL22L1, PNRC1, AMMECR1, TBC1D32, GGH, ZNF586, TSPO, RAD21, MRTFA, NUMA1, RPL39, HSP90AA1, QSER1, PFKFB4, ATRN, ZNF655, NPL, EPS8, CDK5RAP2, RNF220, DRC8, CAMSAP2

Column: NIHMS2099510-supplement-4.xlsx-Correlation_AD_traits-Unnamed_2
Genes (18): SCGN, AZGP1, MYOT, QDPR, CISH, ZNF300, GGPS1, ERBIN, HPN, HS3ST3B1, PTCHD1, MMS22L, ELL3, CDKN1C, LMNB1, ENPP1, IFIT1, RPS6KA5

Column: NIHMS2099510-supplement-4.xlsx-Correlation_AD_traits-Unnamed_3
Genes (21): CLEC3B, CXCL12, WTIP, CRH, EFR3B, ERFE, SLC2A4RG, DDOST, SDSL, CHID1, NRL, SEMA3G, KCTD15, AMIGO2, PENK, PLIN1, LBH, ZP3, ZNF544, VGF, SCN5A
